Paper: PMC3459422 (part 8 of 8)
Source: Rummagene, which extracts columns of genes from supplementary tables. Genes are given as human symbols even where the study used another organism, and not in the table's order.

Column: gmb-35-3-693-suppl1.xls-genes_differential_expressed-Unnamed_119
Caption: derived from the same laboratory and donor animals of the same sex (Table 1). **Table S1 (Supplementary material)**
Genes (2443): CCDC172, TRIM73, RSPO3, ZBED4, CLC, MPPED2, HES4, ALDOC, MAP3K2, HECA, STS, TPM1, DDAH1, CD99L2, MT1HL1, RNF128, ZNF577, MAF, SNX13, TMSB4Y, MZT1, NKAPL, HIPK2, GGA1, CCDC85B, CNPY3, POLH, SRSF1, AVL9, EPS8, SRRM2, DNM1, ZCCHC14, MTPAP, TXN, IDI2, GNAQ, BANF1, MBTD1, HTR7, CLIC3, MED19, SORBS2, CCDC169, PSMD4, CDK17, PSMG3, MTSS1, DPPA3, ANKRD10, TMEM70, SCRN3, FARSB, SMARCA1, CKLF, RO60, KBTBD2, PLA2G10, TTLL5, SIT1, SIN3B, INPP5F, PSMG4, UBR1, MAN1A2, CDK2, GPATCH8, PPP4R3B, GPC6, ASCC3, ANAPC2, ATP2C1, SLF1, ZNF789, ATL2, AAAS, TGIF1, ZNF644, HIPK3, KPNA5, ELAVL4, PCDH18, CREBZF, PPP1R14A, TOX3, DPPA2, RUFY2, RNF19A, BBX, CRYZL1, NAPRT, CCNE2, RPS27L, POM121, CDC25A, CC2D2A, U2AF1, CNRIP1, LRRTM1, CXCL1, CHD1L, TRAPPC1, COL6A1, PLEKHA2, WDR5B, WDFY3, GPATCH2L, ELMO2, ARHGEF10, PKP4, REV1, CFDP1, FSTL1, MYCT1, CIMIP2A, KCNMB4, PCNX1, NKAIN4, ISL1, ZNF99, CAPRIN2, AKAP9, COG5, CPXM1, GLG1, MYO10, ATF7IP2, PCDHB14, GALNT18, JRK, NIPSNAP3A, CKB, UTY, TGFBR1, N4BP2L1, ZBTB35, CAV2, RFLNB, OPA1, ZNF254, CA10, FST, PPP3CA, NYAP1, RAPGEF2, BLTP3A, KDM4D, MLF1, CSNK2A1, FUBP1, CTHRC1, STXBP6, GNA13, GPC3, HERC4, SLC2A6, SPP1, HPDL, TMEM170B, POLK, EFHC2, PLK4, AMY2B, PAQR6, USP47, SNAP23, DHX35, HECTD4, OSBPL1A, TRPC6, FA2H, PURA, SCYL3, AP1S1, ZBTB41, HSF2, USP53, ZNF208, UEVLD, PIM2, ROBO2, ESCO1, ARHGAP8, KISS1R, ZNF678, HEXIM1, MINDY2, RABL6, TOP6BL, MCM4, MCCC2, MIB2, CCDC90B, SP1, PRPF8, JAM3, DKK1, COG1, PACSIN2, SYMPK, BCL2L10, COX15, PGK1, MPHOSPH9, GIPC2, DYNC2H1, NUP133, IZUMO2, NUP210, ERCC6L2, IGDCC4, CD99, IER3, ZNF600, EWSR1, TP53, PDE12, TBL1X, TCL1A, CLEC4G, ZNF512, SHQ1, PDE7A, ZNF732, PDLIM2, GIT2, CES1, MSANTD4, FAM24B, VPS13A, ZNF439, PPP2R2C, NAIP, RNF212, TIPE1, SGCB, BMAL1, LCN2, RIMKLB, VAPA, PRPF18, TM2D1, RORA, EMC1, MAOA, ATRX, UTRN, GNB1L, NSG1, ABCD3, CNTN1, ODF2L, GALT, IGFBP7, NEDD1, HACE1, GSK3B, TRMT6, NECTIN2, MID1, SERPINB3, RBSN, SLC38A9, DOCK3, JAM2, EXOC4, EIF5A, EPB41L2, CA4, MACROH2A1, CBX4, CLGN, AKT2, PHAX, TBCK, CREBL2, MAPRE2, MIGA1, SNTB2, PGLYRP2, ZMYND19, MBP, USP24, IGF2BP2, SLC25A37, DDX51, SSB, TTBK2, RRAS, MT1F, NPHP3, ZC3H6, TOB2, PTPRO, GPATCH2, SZT2, TRIM61, CENPC, RBM38, CNTLN, SENP7, TMEM178A, CENPI, CCDC91, SLC7A1, FRYL, SPSB2, NUMB, DAZL, DIS3L, IFT27, C16orf54, CLHC1, MAPK1, FXYD6, USP40, OTUD4, UACA, BHMT, CCDC117, NAV3, LTN1, IRGQ, RABL3, DSG2, DDX43, IQCF2, ZKSCAN1, CARD8, ZNF284, GK5, ERC1, PPP1R17, ANKRD28, VTI1B, SOX12, NCK1, IBA57, MYO16, LGI1, CMPK1, INVS, DOCK5, MT-CO1, ZYG11B, KLRG2, YBX3, CCZ1B, GART, ZNF613, COG3, ECI1, MAPT, FGFR2, PTEN, C15orf40, GLIPR1, ZNF626, FUS, RPL27A, SLC35B3, NNT, AHI1, BCL11A, ZBED8, ZNF117, DDX60, SETD5, ZNF638, SLC16A14, YIPF6, LGALS14, SPCS3, CXXC4, ERICH1, APBB3, STXBP4, DYNC1LI2, N4BP2L2, MTCH2, PIGX, RIMS4, SPIN3, FAM184A, ERGIC2, FCHSD2, NUCKS1, ELF3, ANKRD36B, LRRC41, CNOT6L, TRAF5, EXOC6B, NMNAT2, SRPK1, MYO5C, TLR3, PCGF5, KIF21A, TRUB1, FSD1L, ABHD12B, LDLR, CHAC1, HLA-DRA, TUSC1, ARFGEF1, SFXN3, IGSF9, CUL4A, NEFL, CREB3L4, NEDD4, HERC1, TJP2, NDRG1, FAM76A, RAB2A, EMB, KANSL1L, RPL38, UVRAG, CCDC32, THAP6, TWF1, TFPI, GNG7, PHKA1, S100A11, ENKD1, ACBD3, ANLN, SLC3A1, ROCK1, MALSU1, PPP4R3A, FAM20A, EME2, ARL17B, SLFN12, DPPA4, METTL9, SYNJ2BP, TAF3, ZNF800, GSAP, ZNF43, TRNP1, IKBKB, CHAF1A, MATCAP1, METTL3, GALC, DRAXIN, DBF4B, LEPR, BNIP3, TRIQK, CCNA1, LAMP1, MT1E, YTHDF3, FANCM, GDF3, TARBP1, ZNF557, KIZ, FLNA, ZNF148, SSR1, KLF15, RIPOR3, RTCA, RBM46, FRZB, SYT3, B4GALT6, INHBA, KYAT3, USP31, HESX1, RNASET2, DHRS2, PMVK, ZNF529, DEPDC1, PHLDA1, PDZD2, CLTRN, GATA6, LRRC58, TMEM125, ZFP3, CCDC152, CTSF, H2BC5, TDRD12, UBE2D3, VPS13D, GXYLT1, RAB8B, OGFRL1, RBM25, PFKFB2, MCL1, NAA25, GDAP1, RALGAPA1, EPB41, ESYT2, KLK8, TMEM158, GFM2, PLXDC2, PALLD, FNBP4, ZNF404, NR1I2, NLRP1, GRIA4, RBAK, PDP2, ZNF256, DCAF13, ABHD17B, SRGAP2C, CDC23, SLC30A1, PI15, B3GNT7, ZNF681, NEMP1, CD109, RFX1, WDR20, ACTR2, KCND2, CIRBP, ARF1, PKN2, SUSD4, GPATCH4, CST6, EPHX1, IAH1, ENPP4, TNRC6B, MTMR2, CSTF3, PABIR3, RNF213, ZFP42, ZMYM4, SLC16A10, YY1, HDLBP, TCAF1, ECHDC2, SLC25A16, UBE2L6, ACTG2, PCDH1, ELAVL3, RESF1, PM20D2, BIVM, SCLT1, MORF4L2, NOC2L, EIF2AK2, PTPRF, LAG3, LRRC70, MRPS18C, SLFN13, IL13RA1, TRIM22, DMXL2, RNGTT, FOXD3, SKIL, PDCD6, ASS1, SCD5, NEURL1B, ST8SIA3, CRYBG3, FBXO28, COPA, CRLF1, SHB, RYBP, FNBP1, CABP1, SORD, CBLN1, LRFN5, DNAJB4, IFT25, NKTR, BTAF1, HHLA1, GOLT1B, CBFB, TMEM267, ZDHHC19, THNSL2, NPNT, CLSPN, SNAI2, RAB11FIP3, TGFBR3, ITPR3, DEPTOR, TFG, CNN1, USP28, DCAF1, SEC61A1, GOLGA8A, TMEM108, ZDHHC17, RDH11, ALKBH4, SH2D5, INPP5A, RBM39, KRCC1, MDM4, TFAP2B, DNAJB13, SDR42E1, WWP2, TMEM38A, MYOF, COLGALT1, ATP6V0A2, ZFP90, SLC6A8, TRIM13, SEC24A, NRG3, PPP6R3, HINT3, GRAMD2B, HAND1, CEP152, CHST9, ANKRD11, RCN3, MIB1, KIF5B, CNOT1, NFAT5, EPHB2, SYNC, ENO3, WAPL, MAML3, ZNF302, LEF1, SLAIN2, APCDD1, FBXL5, RBBP9, VAMP1, CYP2E1, MIS18A, NXPE3, SMARCA2, NLRP4, LFNG, REEP6, MT1H, SRSF4, SNORC, KHDC4, SIX6, EIPR1, UBAP2L, CBX5, COL25A1, ZNF420, ETV1, PWWP3B, CACUL1, RMP64, BCLAF3, KLHL27, KNL1, FOXO4, CLASP2, EXOSC1, CENPE, OPN3, EIF4A2, WASHC4, DBT, CASD1, EXOC5, ZFP91, NIBAN1, ZNF578, RDX, MAP3K20, POGZ, H2AC11, CAPN7, CLU, AFF4, CREBRF, HIP1, HRH3, KCNQ1, CCDC66, MYL4, CRMP1, ZNF672, GAPDHS, PTGFRN, HDAC5, BPTF, RBFOX1, ZNF451, MED1, RNF187, PTPRB, EFHB, DACT1, CEP350, CCDC50, MED31, ZNF829, CDC42EP5, ADAMTS5, DYNLT3, SLC25A23, ZNF317, IREB2, NEFH, MRPL43, ATP6V0E1, TRIP11, CYTH2, PARVA, NUP43, SGPP1, ZNF124, FKTN, YTHDC1, PDK3, TXNIP, RALB, PRMT2IP, SEMA6A, NSMAF, ANTXR2, ZNF528, MRPS15, ATP8B3, PRKACB, FAM199X, BUB1, APOBEC3F, KLHL4, ANKRD7, PDE4DIP, TCP11L2, TULP3, ZNF575, HBP1, SAXO6, TCF7L2, FOXP1, GPALPP1, MT-ND2, DDX25, DCK, ARHGAP5, CHD9, BCOR, DMAC1, FMNL3, FAM219B, AMPD3, GSR, CXCL2, SPRY4, MRPS25, ASGR1, GADD45B, ACAP1, TNFRSF12A, PCDHA2, CDV3, TRIM52, GOLGA6A, SEC31A, TWIST1, PLP2, SCAF11, GOLGA8B, TMEM63A, TAC1, GARIN5A, TSHZ1, WSB1, USP3, ALG13, PGM2L1, TRIO, HECTD1, CCSAP, GABRE, CAPN2, TOR3A, ETNK1, SLC60A2, JMJD1C, CMTM4, ZBTB8B, MT1G, METTL15, MED12, PPFIBP1, RBM47, CDCA2, RPRM, PCMTD1, PHTF2, CST1, PAPOLA, CCNG2, SEC31B, NOVA1, ARHGAP32, RAB6A, SOX13, VKORC1L1, FBP1, MTMR7, HSDL2, SWAP70, KCNAB1, FANCA, CCND1, GKAP1, PAFAH1B1, MED6, SESTD1, SRGAP1, TFDP1, PLCB1, DDX50, PRNP, FDFT1, ARMCX4, STAT2, HNMT, PLAT, FABP7, ACACA, NCAN, CPD, PMM2, ZNF506, MTG2, ARHGEF39, NCOA1, AP2A1, SEC24D, NLRP11, MAP4K4, MLEC, KMT2A, GLYR1, SFRP1, FAM107A, PITHD1, ECPAS, RPS21, SH3BP2, OPRM1, N4BP2, PPP6R2, MAGI3, FBXL20, DCAF16, RBL1, DPEP1, PILRB, TM4SF18, CPNE8, JADE1, FOXD1, MTHFD2L, ADGRE2, AJUBA, EDN3, CYP2U1, WASL, PRCC, ALX1, CALD1, NQO2, PWWP2A, H2AC6, EBPL, PAX3, PROSER2, MBTPS2, SPTBN1, NRN1, ZFP36L1, ZFY, MORC4, CCDC125, PON3, FXYD7, RPS6KA6, RLN2, PDLIM7, NADK2, PHF23, CRYAB, CEP63, NTS, SLC30A5, WIPF1, BLOC1S5, HCFC1R1, KANK3, PDLIM5, SNX14, GOT1L1, CXCL12, ZNF652, PCDH7, SRR, FDPS, PTGR1, PROCR, CKAP2L, LHFPL6, FUT9, PELP1, QSER1, ABI2, STC2, ZNF362, API5, ATXN7L1, RAB20, VPS13B, LUM, ZMAT1, TNNI3K, CHD2, FHL1, HNRNPU, TMEM168, MEX3D, LYRM4, TRHDE, ARIH2, SENP1, CD19, USP30, RPL31, ERAP1, PCBD2, WDR26, NF1, MKI67, DZIP1, COL4A5, ZNF346, LMNA, ZNF264, ARHGAP15, MANEA, C1QTNF3, INO80C, RAB7A, ADGRV1, PCGF1, APOE, POLQ, DCAF15, QKI, NSUN6, UGP2, WIF1, SOX4, SSPN, MRPL30, CEP68, AP1S3, NAA50, RAB5B, ZFYVE26, CEL, RPRML, DSP, PSME3, ATP5F1C, RPAP3, PTGR3, MATK, SLC6A15, LRCH3, AFDN, CST4, E2F7, TUBGCP4, ACER3, CSNK1G1, DHX36, ZNF207, TASOR2, FAM124A, HOMER3, PNPLA8, TPK1, KIF1B, PIK3CB, RBMXL2, UCKL1, TBX3, TTYH2, CDK10, ZNF236, HNRNPH1, ADAM9, RNF157, IRF6, PGAP1, TUT4, DST, COL14A1, SBNO2, MED23, TCP11L1, SRSF11, RBL2, ZNF385B, KCNT2, PNISR, ANKRD37, LRRC3B, PMP22, TGS1, NGEF, RAB27A, FGFR4, SLCO4C1, CTNNA1, RBM33, SLC16A1, CNTNAP2, ZNF229, RIT1, PHYKPL, LMO4, THAP9, PSMG1, ELMOD1, ALOX15B, MFAP3L, PSPH, RIPK4, PKIA, ARSB, NBPF3, DNAJC6, RAB29, CCDC150, ULK2, COX7A1, ZNHIT2, ANKRA2, SORCS1, SLC25A33, GULP1, ABCG2, SEC14L1, PLCL2, CIMAP1B, PDPK1, CLEC11A, RGS5, TMEM161B, RPAIN, SPOPL, SRSF10, GSTT1, PFKFB3, CALCR, DDHD2, CDH1, PPIL3, LRBA, ZZEF1, ZMYND8, PDCD5, ANKHD1, TMEFF1, CAMK2D, ZNF560, CRYBB1, UGCG, ACTRT3, NHLRC2, LNPK, TLE4, AKT1S1, ZNF862, PDGFD, ZNF596, DESI2, RBM14, ACSL1, LRPPRC, DDX3Y, PHACTR2, CSNK1E, PRSS3, NSMCE1, PDGFA, SMC4, PLPP3, ANKRD13C, PHF21B, FABP3, DENR, HAUS6, ALDH1A3, MACF1, HNRNPA2B1, FZD2, NUP98, APLP2, USP9Y, CA3, TUG1, SNTB1, ICE2, IFI6, LARP4, EML4, UBTF, C5orf15, CUL4B, FANCG, ENOSF1, CCDC14, AKT1, SPRED1, ZFP57, ANTKMT, C10orf88, G3BP1, PCDHB5, PRSS23, SPMIP8, GAS7, MSX1, AGO4, EIF2AK4, LRRC37A2, SYT11, FRMD4A, LPXN, PCDH17, SLC25A21, ZNF257, USP34, CTSO, ASPM, MDFIC, ZNF311, THADA, SOD2, ZBTB3, HMGA2, TUBE1, DGAT2, AMOTL1, ATF2, BCAT1, MAP7D2, PABPN1, SC5D, CSNK1G2, CDRT4, SYNE2, CLN5, GFOD1, DHRS7, HSPA13, TNKS, MMP16, SKI, BTN3A3, CYFIP2, PIWIL2, NEBL, CLOCK, MORN4, SLC39A6, EPM2AIP1, KRT14, RHOT1, TRIM4, RALGAPA2, TFPI2, SLITRK6, CAMSAP1, HSP90B1, VSNL1, PLA2G12A, TMEM64, APOOL, CNOT3, APPL2, RARRES2, YWHAZ, DHX9, MCAM, KCTD1, ZFAND2A, ACACB, UPK1A, CCDC88A, FBXO9, SHF, IGF1R, TMCC1, TM9SF3, MECP2, CDIN1, TAF13, NRDC, GOLGA4, AGAP4, F12, BCAS4, GRAMD1A, KDM5C, DORIP1, ZNF251, SREBF1, SP140L, MYO6, PLEKHM3, GM2A, CPT1A, AQP4, AIG1, LSS, TTC28, EDN1, TMT1A, ZNF146, RSPH10B2, TLE2, EXPH5, ZMYND11, TM6SF1, CCL26, ATP6V1C1, HYCC1, PABPC1L, AGPS, LETMD1, TUBGCP5, DNAJC21, SIPA1L1, ZNF814, MAPKAPK2, GJA4, ZNF492, L3MBTL1, VPS13C, SLC39A4, ODAD3, ECT2, DPPA5, DOCK7, GRIPAP1, INTU, RNF6, L1CAM, PLEKHH1, GNA15, CTNNA2, GPD2, RRS1, PPID, VCAN, CARMIL1, NMRK2, PRP4K, S100A6, SCG2, FYRD1, QTMAN, RND1, ACADSB, GSDMB, THUMPD3, CLINT1, TEP1, TICAM2, SPATA17, RHBDD1, OGA, ELK3, ASH1L, KLF4, PNPO, ATP8B1, HACD2, CEP290, GINS4, SLCO1A2, HTR2C, CLDN5, CTBP2, PALM3, C6orf62, SP3, ASIP, YWHAE, XIAP, IGSF11, PTER, ADAMTS1, ZNF333, TMA16, SRD5A3, ZNF654, ARHGAP35, CLIP1, FRAS1, RRP15, NIPBL, MTHFD1L, TYMS, EIF4G1, NPTX2, IGSF10, LAMP2, ITCH, H2AC25, YPEL1, GOSR2, TACSTD2, SCARB2, EZR, GPBP1L1, CDC42SE2, MIDN, TAF15, ZFP69B, STX17, GSN, TBCEL, AKAP14, GARIN4, ARHGAP28, NIPAL2, MAFF, CYP26A1, PTPRK, CTDSPL2, EPB41L4A, SLC39A14, EFHC1, FUBP3, COL12A1, C5orf22, EP300, MAP4K5, TMEM200B, RBIS, NDUFS1, GSTM5, GOPC, CDC27, JPH4, LDAF1, ZNF641, NAA15, INTS6L, SNAPC3, HSPA4L, MTMR4, NUP88, RCOR2, ZFAND4, RAD54B, YIF1B, LIMK2, POLR3G, LINGO1, STMN2, ZNF57, CUZD1, SMAD9, KLHL34, CAB39, SALL4, GOLGB1, P2RY1, ANKRD36, PCSK1, STRA6, TMEM237, GNG2, SCAMP1, RNASE4, VRK2, TBC1D32, BIRC6, FAT3, GRPEL2, ZDHHC21, NCOA6, MED24, BCL2L13, ALPK3, DND1, SHC1, KDM6A, AFG2B, GNAS, MAP3K7, NRG1, BRWD3, WSB2, CEP120, POGK, IGFBP6, INPP4A, RASAL2, TMEM106B, AGFG1, ST6GAL1, LPL, PSPC1, SNX5, BNC2, RAP2C, ACOT8, STX16, SPAG4, COMMD5, MFN2, CCT5, NPFFR2, SOHLH2, SELENOM, NCOA5, MARVELD3, PPP1R21, RPL37A, RERE, HELB, SOX8, PDGFRA, FANCI, AGBL3, COBLL1, NHLH2, MT1X, SERPINE1, UBXN4, MATR3, MFSD8, ATAD1, ATR, RGS16, DPEP3, ALMS1, TBC1D5, ARID2, ITPRID2, CLCC1, TMOD3, ZBTB24, BMP2, CLN8, RECK, SUPT7L, SLFN5, RTP1, XPO7, S100A7A, RBM6, CUX2, WASF2, SYT4, MPHOSPH8, LMAN1, KLKB1, CACNB2, KANK4, TPM4, SUPT16H, RAPH1, HSF5, GRB10, GLMN, MTMR11, ZHX2, OSGIN2, CCDC141, XPNPEP3, GABRA5, SLC22A15, RASEF, UTP18, PLPPR5, COTL1, PNN, TRIM45, ALPG, DNER, YTHDC2, BRD4, CLEC2D, FOXC1, TSPAN7, ZNF75D, ITSN2, HINT1, PAPOLG, RHOB, HOPX, SYNPO2, COL3A1, KLF7, USP10, ARSK, UCHL1, CBR1, ODAD2, RNF130, PELI1, TTC3, CIT, C1S, H2BC12L, GNA14, NIP7, TSLIG2, GPSM2, CSRNP3, ELP5, ERLIN1, IGIP, RHOH, SMARCC2, GLI2, RAB33A, FBXL16, HNRNPDL, SOS1, MGAT4C, ANAPC5, SERBP1, H2BC12, CLTA, GOLGA1, CCT4, ALDH3A2, VENTX, ZCCHC3, EML5, ILRUN, SCAF4, MACC1, TMEM117, PRIM2, RNF146, SH3GLB2, MIER3, PCGF3, PDGFC, FBXW11, ABCC8, SELENOP, CAT, ACCS, ARHGEF7, MIS18BP1, NSD2, LYPD5, HEATR1, BOLA2, CFAP96, ISOC2, PTPN11, BEND7, RAD52, OPHN1, SLC38A4, DKKL1, BNC1, TNMD, ATM, MAPK1IP1L, STEEP1, EEA1, MTBP, OXCT1, BICD1, CCDC18, ENC1, RIF1, ST6GALNAC5, VDAC3, GTF2I, GPRC5C, ADGRG1, TCF12, FASTKD2, SLC6A16, RPS6, GNS, FHL2, ARSL, BAP1, ADGRG6, HDGFL3, MAGI1, ZNF549, PTP4A2, BCL6, PPP4R4, DCLRE1C, ALDH5A1, H6PD, CEP97, WDR33, CBR3, SSH2, TRPC1, LLPH, DDX42, ALG10B, MARCKS, SULT1C4, SEMA3C, KATNAL1, SPIB, ATP8A2, EPHA7, TAF9B, GPANK1, SKP2, NOX4, ROR2, JAK1, UBE2I, ANKRD17, SPAG9, SHROOM3, ATG13, RNASEH2A, HSPA2, MRS2, TPR, SBF2, ZNF514, SAP30, SORBS1, ALKBH3, ADGRL3, AMMECR1, INTS15, DCX, SSBP1, ARFIP1, RTN2, RAB12, RUNDC3B, CASP8, PARL, DNAJC15, MTMR3, NIN, CERS4, SMOC1, EPRS1, SLC25A36, ALG5, TULP4, ICA1L, KEAP1, EEF1AKMT3, MMD, PKNOX2, FAM161A, PTK2, HGSNAT, SCN8A, B3GLCT, ZNF835, TNFSF9, STON2, PRKCB, AKAP10, RCAN3, HTATSF1, LCOR, NFKBIZ, CBR4, TFR2, THAP2, NSDHL, C18orf54, TNKS2, BHMT2, FRY, CECR2, WDR7, ARG2, RABGAP1, EDNRB, SOX9, C2orf68, KLHL28, RFWD3, PRKCSH, PLEKHA8, WDR59, GTSE1, STXBP5L, ZNF703, HNRNPA3, EDIL3, UTF1, SUN1, CDC42, SLC12A4, DCUN1D1, PDP1, XPNPEP1, SCYL2, TNPO2, ATOSA, MDH1, ZNF677, QNG1, CUL1, MAP3K7CL, UCMA, REEP3, NFYA, RHBDL1, NTM, GNG3, XRCC2, PCSK5, PSMD5, TBX1, SLC15A2, TIA1, HSPA4, TPM2, UBN2, PEG3, STOX1, LRRTM4, MBD5, CUL5, CTDSPL, NFATC2IP, LARP4B, ZNF224, PCDH8, EFNA3, MTMR1, RTTN, DIS3, CARNMT1, FBXL4, BCAN, FGD5, EMC7, ATRN, CIB4, SPAST, MIER1, ZNF850, AURKA, HAPSTR1, NCOA2, SFT2D1, ZNF655, ARAP2, CSNK1A1, PLSCR4, LY6H, WNT5A, EGR1, TM4SF1, RBM8A, NCKAP1, HNRNPD, IL17RE, PPP1R12A, CST3, DDX11, SYTL2, PPP2R1B, FBLN2, MBNL1, SP5, CDKAL1, ADCYAP1R1, NME7, DMRTB1, FBXO11, NASP, CD276, H1-2, RABGAP1L, PDXK, STAG1, ASF1A, KRAS, PACRGL, RRAGD, EP400, HAPLN1, RHOBTB3, KRR1, MICU3, CDR2L, MED16, SMC2, GPHN, PLPP2, APOBEC3B, EEF1E1, ZNF496, ABCC4, MYRF, PABIR2, FAM13A, POLR2J2, DOK4, CDK5RAP2, FERMT1, CRHBP, PPP2R5E, MBD1, ZNF280C, ZFR, SKIC3, ZNF572, B4GALT4, ASMTL, IKZF2, CMTM8, FAM76B, RIPK2, FLT1, HLA-DQB1, KPTN, RAB3IP, IQGAP3, ZNF658, ZNF562, YBEY, TMTC1, R3HCC1L, EXOC6, PANK2, CARF, ZFYVE16, HOXB2, IGLON5, FBXO38, ZNF24, PLEKHH2, CENPT, NPIPB7, MFAP5, CHD7, USP25, SKA2, ATCAY, PTPDC1, MRGPRF, TCF25, MT2A, PLEC, SMARCC1, CALCB, CSHL1, SLC35D3, POT1, CPLANE1, YIPF4, SLC7A6, SF3B1, DPY19L2, ANKFY1, NDUFV3, IER3IP1, DIDO1, TMEM259, SH3GLB1, LEFTY1, ZSCAN10, SLMAP, EXOSC3, CDC40, FYTTD1, DDX6, CDH11, TTC13, LMBR1, BRIP1, DSC2, GCFC2, ZMAT3, STYK1, PLK1, ELK4, BTF3, COL5A2, MAP2, SERPINB4, NEK1, TTYH1, SPON1, GPRASP1, ARMC8, GALK2, MRPS14, HMOX1, PEX5L, TM9SF4, GLS, SIRPA, IL32, FAM184B, LENG8, WNT3, HERPUD2, PARP8, CDC50A, IFRD1, PRMT2, ACTA1, NR2F1, CLIP3, DUSP23, UBXN11, CTTNBP2NL, POMGNT1, HIRIP3, MDC1, ACTL6B, DNAJC10, HSPA1A, ADSS2, PAX6, SLC5A3, SSTR1, ADAM19, SS18, PIP5K1A, ZNF286A, PCDHB10, DTWD1, DPYSL5, LCP1, FIGNL1, NAB1, KIF5C, HSPB2, ECE2, PBX1, SSR3, RABEP1, TMEM87A, NLRP2, TMPO, ZNF585A, PRRC2C, SKIC8, OLA1, ZFAND6, TRRAP, NDRG2, VMP1, LARS1, UFM1, CDC42BPA, IQGAP1, LPP, ATF3, TNS1, CAPRIN1, PIK3C2A, NFIB, EIF1AX, SLC16A3, RBBP4, TUBA4A, CORO1A, TMEM97, PCBP2, FNDC3A, MCM3AP, NSUN4, DENND1B, PTGER3, TFAM, USP32, PABPC5, SUGP2, CD70, BAG5, DPY19L4, MFSD2A, MYSM1, QRSL1, DCUN1D4, NRXN2, STAT1, GIGYF2, LPAR6, SLC9B2, GDAP1L1, FREM2, DNAJC3, ANKRD12, PSME4, VPS36, ANKRD18A, MYBPC2, KCNJ2, RANBP2, SAMD12, MYO5B, TOP3A, ECRG4, SNRPA1, ZNF519, ACSM3, ALKAL2, WWC3, SOS2, HNRNPM, PEAK1, DIRAS3, DGKA, PRDM5, NME5, SUPT20H, NUP160, RAB6B, ZNF141, MAGEA6, MYBL1, ELAPOR2, EOMES, DRC8, SLC35G1, CTSV, NCR3LG1, ALDH1A1, CTSK, ZNF480, SLC44A1, DOP1A, PPFIA1, ZNF140, TRIOBP, ATP1B1, FOXF1, SVIL, C5orf24, MUC20, RNF10, PPFIA4, C3orf70, RFX2, H3C8, HNRNPL, RASIP1, BCHE, SNRPN, PTBP2, FBXO2, TAF1D, RAP1GDS1, NRBP2, ELP6, APPBP2, MGA, SLC25A12, DCLK1, AP3D1, AKIRIN2, SAC3D1, HSPD1, NLGN4Y, ZNF770, CGGBP1, KRT7, TAPT1, SMCHD1, CHODL, RASAL3, PPIA, ABCA1, ZBTB44, SPEN, CR1L, TRAPPC11, METRN, PITX2, POMP, TMEM151B, CER1, DLK1, PRDM1, SAMD4B, USP33, PCSK9, EEF1D, FAHD1, LANCL1, HBS1L, NEFM, SMAD4, ELOVL7, MTCL2, GABBR2, RAF1, UBR2, SRSF3, B3GALNT2, COL1A1, AGBL2, CALCA, FGD6, SLC4A7, PCYT1B, LGALS8, TOE1, FAF1, AGA, FGFR1, KCNS2, CXCL6, ENY2, VEZT, ARHGAP21, SLC41A2, PRKAA2, USP45, MED14, RPP30, NAGK, CLIC4, PTPRG, DZANK1, SFPQ, WNK1, BMPR2, RANBP1, ERCC4, STYX, TOP2A, CAP2, PTPN12, TRMT2B, TNRC6C, CASK, TNFRSF10B, ATP11A, GAB1, KDM4B, ZIC1, LARP1B, NCOR1, BDNF, ANKRD26, NES, NAALAD2, ING3, TMEM67, KLF8, LYPD3, JAG1, TSPYL5, SEPSECS, RALGPS1, VMO1, BMAL2, MTR, CAST, TMTC3, PRDM2, TOR1AIP1, TEAD1, NCBP3, PLBD1, IPO8, BCAP29, GCNT2, HPS3, PAGR1, PCDH9, NOL12, FUT8, UBE2J1, DDX3X, TIMM17A, STAG3, TUBGCP3, HS3ST1, RBMS3, TET2, SLK, TNFAIP6, GNB4, KLF12, FNDC3B, UGGT1, CAVIN3, CADM3, WDR4, CSAD, RNF14, CBARP, NGRN, ABHD18, TRIM26, TTC39A, FLOT2, TAFA4, TAGLN, SST, CAB39L, SLC18A2, CAND1, BOD1L1, PDE4B, UBR4, POLR1C, GAP43, SHTN1, PSMB9, CTBS, DUSP6, TRA2A, SPG7, VPS50, CRTC3, MT1M, TEAD4, R3HDM2, TRIM58, KCMF1, MED13L, BLTP1, CRIP1, SLF2, TAT, MON2, ADCY6, TNNC2, APOBEC3G, H2AC16, ATP1B3, FANCB, PICALM, USP9X, HES6, DENND5B, RBM15, ZSCAN18, OSBPL8, XPO1, FKBP5, PDK1, EXOC3L2, HS2ST1, KNTC1, TRAM1, TMEM68, ADAMTS20, KRABD5, FAR2, RPS24, ZNF540, DDX23, TMEM107, CCDC137, SPTAN1, ABO, GALR1, ITPKB, GLE1, ZNF423, ASPH, SERPINB5, TBC1D8, ABCG1, SERPINB9, DCAKD, IL20RA, RC3H2, KATNBL1, PPP1R9A, ADGRL4, AKR1C3, CLASP1, UQCC1, GRSF1, NOL4L, PDLIM1, PPP1R3B, EHMT1, RASA1, PPM1A, MKLN1, RFLNA, EXD2, ZCCHC7, SLC25A13, NT5C2, USP46, ZNF667, ETNPPL, MSX2, ZNF711, BLVRB, LGALS3, CTSH, TASOR, RSRC1, DAW1, CRACR2B, KMT2C, EPS8L1, RUFY3, SCIN, ZNF662, GPX3, ARPC1B, SEC14L4, KCNK12, SLC39A8, CPNE3, MYO1D, SASH1, HPGD, STOM, DNAJC13, RPRD1A, PGLS, PHF20L1, CBFA2T2, HP1BP3, KITLG, BMPR1B, CLDN6, DELE1, TENT2, NUFIP2, SNRNP200, UBE4B, NLGN3, EGFR, ADGRA2, TROAP, GSPT1, CTSZ, SOCS3, SDE2, RASGRP2, WDR55, ZFC3H1, HOOK3, KCNN2, FAM228A, NSMCE4A, RNASEH1, RBP7, ATP9A, SYCE1, FBN1, OGT, SOX15, CCAR1, AKR1B10, RHEB, PTAR1, INHBE, CLP1, RGMB, GH2, CHM, UGT3A1, USF3, FRMPD3, ZNF283, PRICKLE1, SLC35D1, SULF2, MSI2, MGLL, RAC1, GSTA4, STC1, CSPG5, RAD51D, RSRP1, EMILIN1, BRD3OS, RAD51B, CNFN, MLLT10, ADA2, CHRM3, NUDCD2, LYSMD1, ARL6IP6, ZNF518B, DLG1, PDE5A, PMCH

Column: gmb-35-3-693-suppl1.xls-genes_differential_expressed-Unnamed_128
Caption: derived from the same laboratory and donor animals of the same sex (Table 1). **Table S1 (Supplementary material)**
Genes (963): TAC1, AGRN, EHHADH, HS6ST2, CLDN7, HOXA10, DDIT4, GALP, PLAC1, UBE2B, F2RL1, L3MBTL1, GLIPR1, RBMX2, ZNF738, KCNQ4, SOX11, TACSTD2, ECHDC3, NNMT, CCDC152, STRBP, DLX1, NUDT6, SH3BGR, CCNE2, HNMT, SERPINE1, OPTN, MN1, BLVRA, NRBP2, SLC7A5, TWIST1, NLRP1, UTP3, CYTL1, MAOB, ZNF451, CBFA2T2, LZTS1, DUSP1, UNK, PRAC2, CHI3L1, EPB41L4B, RAB20, IRX1, TMEM52, NRXN3, IL15, KICS2, TMEM88, ABAT, BTBD3, CPE, SUSD5, SH3KBP1, CRABP1, TTC29, HLA-DQB1, CNIH4, SPRY4, CA2, ARRDC4, DLK1, TMEM9B, PDE4DIP, CTBS, TAFA5, SOX3, IGFBP5, ATP1A2, RALGDS, NEFL, RLN2, ATP2B4, NUFIP2, PACRGL, MRPL2, GALNT2, NEFM, GPSM2, HORMAD1, MGARP, ZNF322, CALCB, MSRB2, NPFFR2, KIF21A, MAFB, CASP10, SOAT1, BCLAF3, CSTF3, DEPTOR, FUBP1, ZBTB20, TXNIP, ZNF652, COL2A1, KLF9, ZNF709, LRIG2, ANGPT2, FGFR1, ATF6, CLDN10, ZFPM2, OTUD1, ZNF503, CALCA, ZNF711, GPATCH2, BMP4, RSBN1, RSRP1, ASH1L, RAPH1, PBX3, CSTF2, HOXA13, FOXA2, MBD2, FAM76A, FAM13A, GALNT12, ADA2, EEF1A2, FBN2, SPOCK1, LIN7A, PATZ1, ZBTB34, KHDC4, VAMP4, ANGPTL4, GPBP1L1, LGALS8, TK1, ARRDC3, FAM117B, MTMR1, ZC4H2, ADGRG1, PTGIS, CAMTA1, GNA14, DCLK1, NPTX2, TRPA1, MX2, ZBTB24, IL6, RNFT1, ZNF226, ISM1, ADAMTS9, DPP10, SMG8, KRT7, PYGL, SSTR1, FHL1, FOSB, NAPEPLD, MAF, FGF2, PITPNM3, PCDH7, ABCA1, IVNS1ABP, CSRNP1, MYL4, LGR5, TM2D1, N4BP2L1, SLC39A2, NMRK1, CERS4, CHST2, C14orf132, PRDM16, NUP160, ASAP2, CLDN11, THEM4, MAP1LC3C, MLKL, SPON1, NUP98, MRPS25, MME, RBM15, CRISPLD2, SKI, PRKAA2, DCX, ADAM19, BBIP1, CR1L, SLITRK5, DISP1, ST3GAL6, RSPO2, APCDD1, ZCCHC7, ATP5F1C, PTPRG, CHM, FOLR1, NSUN7, NACC2, SWAP70, CPS1, PLK2, CDKN1C, HAS2, ARHGAP15, RGS5, SUSD3, PRDM1, CACNA1A, PAPLN, GOSR2, AHNAK2, TGFBI, EPAS1, ACTA1, ZYG11A, COCH, SYTL1, RNASE1, BMP2, LRCH3, FCHSD2, ERMP1, PTGR3, PYCARD, MATR3, KRT23, FAM20A, RABGAP1, ZNF165, EID3, PTGER3, ZNF655, MRPS14, BGN, STOM, USP18, RGS13, GULP1, MXRA8, KLHL24, H1-2, SKIDA1, RNFT2, LHFPL6, ARL4C, TRAPPC10, CST1, RP2, TM4SF1, UGP2, TOP6BL, ZNF681, HAND1, CALB1, MRPL58, PBX1, ADM, PTN, ZNF814, CDK5RAP2, ENC1, EDNRB, MTERF1, KCNN2, NPY1R, ZBED8, S100A4, MSX1, RPL31, KMT2A, HAPLN1, TSLP, ERVH48-1, TLCD1, ARG1, CRYZL1, SOBP, OLFM1, ERBB4, BMPER, CFAP300, ADGRL3, EPC1, FXYD3, TLE1, GSDMB, CAV2, GAS1, USP47, ETNK1, C1orf115, GKAP1, ADA, NUCKS1, BHLHE40, TENM2, MDFIC, EOMES, ZNF185, TMEM200A, CDX4, DLC1, GAL, EIF1, POU3F2, HSPG2, DNALI1, ANKRD13C, PTP4A1, PDIK1L, FYCO1, PAG1, TRIM2, TACR1, RPS24, NCOA3, SELENBP1, SH3BGRL, CFDP1, TAGLN, HDAC6, RHOU, VGLL1, GAP43, QNG1, SLC25A14, HLA-DMA, LGI1, PPP1R14C, WEE1, PAX3, IRF2BP2, SERPINB5, EML4, LIMA1, CAV1, LMCD1, FGD1, IL1R1, KLHL4, DYNC1I1, QPCT, SBSPON, RGMB, PITX2, PCIF1, METTL21A, MSI2, MARVELD3, NUMB, MEX3C, NR6A1, PURG, ACTC1, CASK, WSB1, NODAL, SLITRK6, SCG3, PTAR1, SYNE4, PDCD5, DNAJB4, EDNRA, ROR2, LRRC17, POLG2, CCR7, FNBP1, RUNX1T1, TMEFF2, FSTL1, ZNF658, NDUFAF8, HS3ST3A1, ZNF207, PWWP3B, TCAF1, AFAP1L2, PRRT2, ST8SIA2, ITGB8, STXBP4, LIX1, ALDH6A1, COMT, POLE4, CELSR1, AMPD3, SOX17, GABRB3, AGTPBP1, RSPO3, PIK3C2B, IGFBP2, PRUNE2, SDF2L1, ZC3H8, IPO7, JPT1, TRMT2B, RNF213, A2M, CELSR2, SOX8, ADAMTS1, PTPRZ1, PHLDA1, ACTRT3, CDC50B, KLF5, NCALD, THNSL1, SRSF3, FOSL1, PLA2G2A, KIZ, LRRN4, ENO3, MANEA, WWC3, ZDHHC11, MRS2, DHTKD1, GPC3, MALT1, LGALS12, CREBRF, LHX8, COL3A1, SMURF2, ZNF530, FBXW2, PLAT, HOXB5, GEM, CTCFL, LRIG1, NRARP, FABP5, ZIC2, POGZ, PDK1, ID4, DENND1A, ODAM, SCG2, FARSB, RPL27A, TRIM61, PLCB1, SOX2, IDS, MACF1, ZFP36L1, FAF1, ZNF483, PER3, SLC6A8, NTRK2, RAB3GAP2, XCL1, ALG13, CASP3, CCDC141, CXCL5, ARHGEF10, EFHD1, CXCR4, LINGO1, FOS, ZFYVE1, RC3H1, FHOD3, ABL2, CYB5A, CCDC81, ZFP90, LHX6, IER3, TNMD, NLRP7, GABRP, GNAS, ECPAS, SORBS1, MAGI2, INPP5F, EGLN3, ZNF844, ITGB6, NPHP4, LIFR, PNPLA4, FKTN, DENND5A, PEX11B, GJC1, PPP1R1C, WSCD1, EIF5, GART, CELF5, ALOX5, USP44, OVOL2, SCG5, CASZ1, OCLN, SAMSN1, BTBD8, FAM110B, CNIH3, RGS4, EEIG2, CIART, AP1M2, UGT3A1, CXCL14, TRIM22, RBFOX1, COL5A2, PDLIM5, TFAP2B, BOC, STON1, CCDC137, COX6A1, KHDRBS1, DENND4C, PCDH8, BNIP3L, PCDH17, WDR47, SLC6A15, SDK2, TOX, TMEM107, MORF4L2, NEURL1B, ELAVL2, DRAM2, LRRC32, ZNF700, CHRM3, PLGRKT, PSMG4, PROC, HEBP1, GLMP, ITPRID2, VLDLR, USP9X, CLGN, AFP, LRRN3, HOXB6, IGFBP7, NRP1, L1CAM, BCL6, MYC, RNF182, BPNT2, ST6GAL2, RHOBTB3, ZNF502, SALL1, MAP9, GLMN, LRFN5, DCAF10, SAMD4A, HPS3, LDAH, JADE2, CLCC1, TBXT, FTSJ3, GPR137B, COLEC12, ADSS1, IFT74, SEMA6D, KIAA1958, BBLN, HMGCL, C12orf76, RNASEH1, TARBP1, CYB5D1, GABRB2, WDR33, WNT5B, S100P, DRAXIN, NKTR, S100A9, GYPB, FOXQ1, LRRC34, SMYD3, MMRN1, ADAMTS5, LINGO2, NEK2, TOX3, NTS, WFDC2, PMP22, CYP1B1, ASS1, CDH11, TUT7, DDX52, ASXL1, FAM167A, HOXA5, MCOLN3, NR2F2, TCIM, CD47, RALGPS1, FAM89A, CYP2E1, KCTD6, LEF1, ZNF24, TTLL1, CDH6, HECA, STMN2, TIMP1, MT-ND6, GREM1, FRZB, AP1S3, ACKR3, BAMBI, GNAZ, TMEM187, RPL37, RLIM, RAB17, CAMK2N1, AP3B2, AMOTL2, IGFBPL1, FASTKD5, TAS2R14, IGFBP3, SPAG9, TBX3, MIXL1, USP53, SRPX, MERTK, FEZ1, MESP1, ANKRD1, APOA1, GCNT1, NRDC, RABGAP1L, TSHZ1, ACTG2, FDFT1, HFM1, FOXF1, GPR83, PTPRF, ATR, MUC4, RGS1, IL6R, TCEAL7, ZBTB2, KCTD14, LIMCH1, ZNF93, DNAJC3, SEMA3C, MYL7, TGFA, CLYBL, FAM169A, KLHL27, ALPK3, RPA4, MYCL, ZEB1, SCAI, COLGALT2, RASSF9, SERPINI1, CHST9, CHMP4C, MPPED2, CREB5, GUCA1A, SLC2A1, MYO10, IFI16, ABCG2, MAP2, SUSD2, SOSTDC1, RIN2, NHLRC3, TSPAN7, MTRF1, PDK4, NCOA5, ZDHHC21, GSN, STYK1, TMEM132B, DTNA, IAH1, CKLF, ZNF302, XPR1, EGR1, CD99L2, RASGEF1A, HS3ST1, N4BP2L2, ING3, STX17, TCL1A, TLE4, DPPA5, ATP12A, NETO1, ETV5, PSMB8, ZNF862, HOXB3, FOSL2, PRAC1, TRERF1, SNAI2, HPGD, KCNK1, SOHLH2, KIF1B, SNRPN, HSDL2, TMEM178A, CST4, RAD54B, HYCC2, NR0B1, SCARA3, TMEM87B, MYLIP, KDR, PRSS16, HOXB7, SCAF11, ACTA2, GATA4, PNMA2, TOX2, ZBTB5, API5, PPP3R1, ARIH2, MTMR11, CLIC3, KLF6, SC5D, TTN, EIF4A1, MUC15, FBXL13, MAP7, MACC1, SEMA4D, RPL22L1, DLG3, EPB41L4A, HSD3B1, ESRRG, PTX3, B4GALT6, AKNA, GRP, TCFL5, KANK4, CGA, PAPPA, RASSF4, NAV1, DIPK2A, ODF2L, DIPK1B, OSGIN2, KITLG, HBB, WNT5A, LTBP2, TFPI, GSTA4, GALT, RFX4, DACH1, IER5, AUTS2, CWF19L1, MEIOB, COQ8A, MTNAP1, ETNPPL, PKNOX2, LEPR, FTSJ1, ALYREF, TSPAN2, ISL1, C9orf72, SIK1, GARIN5A, SLITRK4, PTGR2, ERICH5, DKK1, SOX1, SLC1A1, CTR9, PPP1R1A, PIPOX, IKBIP, DDB2, NPTXR, GALNT4, HOXA9, RBM46, SESN3, KYNU, JUN, AMY2B, ZKSCAN1, DMAC1, C5orf24, FIBIN, ZNF25, GLI3, PABPC4L, PHPT1, ZBTB1, FLRT3, ANXA3, CASP8, SLC16A14, PSTPIP2, TINCR, CER1, CALD1, KIAA1217, KBTBD8, RIMS3, DPPA3, PPM1K, PARM1, TMEM41B, APLNR, DOK4, BCL2L14, MYOCD, ASMTL, ZNF300, SMARCA2, TUT4, SENP6, LIPG, LBH, NECAB1, ARNT, ANKRD6, MIB2, WDR13, DEPP1, B3GALNT2, NR2F1, PCYT1B, HGF, TJP2, SELENOP, RAB29, AP1S1, TNC, GPR143, TSC22D1, ARLN, PRKCB, SLFN12, ZBTB41, RALYL, OPN3, SMYD2, ZMYM3, ZNF521, DNM1, ETS1, FSD1L, SUPT4H1, PCMTD1, NXPE3, SLC44A5, MEIS2, OLIG3, ZNF559, ZBTB26, MAGI1, CDK6, LEMD1, NALF2, IGDCC4, ADGRG2, ZCCHC10, WNT3, S100Z, PPP2R2B, CD52, CYP26A1, RALGAPA2, LCK, PRAF2, OPRK1, AMIGO2, TUBD1, EGF, FABP7, DCN, SFRP1, YPEL1, MFSD11, UCHL1, LTAP1, GATA6, SORBS2, SLC39A8, KCNE3, DCAF4, STXBP1, PHC2, PCDHB5

Column: gmb-35-3-693-suppl3.xls-Sheet1-Unnamed_1
Caption: 2010 to study the dynamic changes in EMP genes during mammalian preimplantation embryonic development (**Table S3**)
Genes (77): SLCO4C1, EDNRB, NFE2L3, OVOL2, ZNF114, CD24, SEMA6A, POU2F1, CTSV, NMU, SLC16A1, CDH1, TMEM37, BEND3, CA2, GABRB3, POU5F1, BPTF, HMGN5, OCLN, F11R, TRIB1, L1TD1, SLC2A3, FOXH1, PARD6B, DSC2, RBP7, MRS2, FGFR3, TFDP2, CXADR, INAVA, NANOG, HS6ST2, HELLS, RAB11FIP4, CLDN7, SINHCAF, LIN28A, BEX2, GYG2, SLC7A3, PIP5K1B, VAMP8, DPPA4, PLBD1, EGLN3, EPCAM, DUSP16, ZNF253, RAB25, FABP7, RBM47, FZD5, SCNN1A, TERF1, PWWP2A, CYP26A1, CLDN6, APOC1, KIF26A, PRIM1, TET1, CRYBG2, GCNT2, B3GNT7, TRIML2, ZNF165, FGFR2, LIN28B, COL9A3, POU5F1B, SACK1H, IGF2BP1, NELL2, FGF13

Column: gmb-35-3-693-suppl3.xls-Sheet1-Unnamed_4
Caption: 2010 to study the dynamic changes in EMP genes during mammalian preimplantation embryonic development (**Table S3**)
Genes (81): GFPT2, NEFM, TENT5B, HOOK1, MAP7, TMEM108, CFAP95, PCYT1B, PHC1, ESRP1, JPH3, FAM169A, CENPU, SLC39A10, HMGB3, ARHGAP44, PPP2R2C, RALGPS1, RABGAP1L, ATP8A1, MSH2, TMEFF1, CBX2, SOX13, PODXL, MAL2, ADD2, SALL2, NEBL, MEGF10, PDPN, CDH3, TDRP, SPMIP5, MAP2K6, CECR2, CALB1, COCH, CUX2, MTA3, PPM1B, RESF1, RAB20, RNF125, CDC25A, SALL3, PSIP1, EPB41L5, USP44, FERMT1, EPS8L1, KLHL7, WFDC2, HAS3, FZD3, DNA2, RMI2, FGD6, GRTP1, KCNK5, MTF2, UGT8, TNNT1, CADPS2, ELAVL2, ZNF738, KLHDC7A, DUSP16, SLC27A6, IL17RD, OTX2, ZNF93, ZFR2, ABTB3, AP1M2, PPP2R2B, SOX15, ARG2, ZNF649, CRMP1, GPM6B
